Paper: PMC6929149
Gene lists read by software from the paper's tables and supplementary files (Rummagene). Names were converted to human gene symbols, whatever the organism studied; row order is not kept.

Column: ijms-20-06074.nxml--OST_Subunits
Caption: STT3A or STT3B as the catalytic subunits and several accessory proteins (Figure 2 and **Table 1**)  Subunit compositions and functions of oligosaccharyltransferase (OST)STT3ASTT3BRPN1RPN2TMEM258DAD1OST48/DDOSTOST4DC2/OSTC and KCP2TUSC3MAGT1
Genes (9): DAD1, MAGT1, OST4, RPN1, RPN2, STT3A, STT3B, TMEM258, TUSC3
